Paper: PMC3271347
Source: Rummagene, which extracts columns of genes from supplementary tables. Genes are given as human symbols even where the study used another organism, and not in the table's order.

Column: 1752-0509-5-165-S5.PDF-2-s-acetyldihydrolipoamide
Caption: low, although higher than what was observed at database level. The databases agree on **5**  Additional file 5TCA cycle as represented in each of the five metabolic pathway databases. Adapted version of Figure 2 in the main text for each of the metabolic pathway databases separately. Reactions occurring in the TCA cycle for the selected database are highlighted. Metabolites are represented by rectangles, genes by rounded rectangles, and EC numbers by parallelograms. Color indicates how many of the five databases include a specific entity. Color of an arrow indicates the number of databases that agree upon an entire reaction, i.e., all its metabolites (except H+ which was matched separately). 'x' denotes a missing EC number  Click here for file
Genes (8): MDH1, SDHC, SDHB, SDHA, PDHB, SDHD, FH, MDH1B

Column: 1752-0509-5-165-S5.PDF-2-CoA
Genes (5): OGDH, OGDHL, DLST, CLYBL, DLD

Column: 1752-0509-5-165-S5.PDF-2-Unnamed_7
Genes (8): IDH2, C2, IDH1, DLD, ATP8A2, DLST, DECR1, OGDH

Column: 1752-0509-5-165-S5.PDF-2-Unnamed_15
Genes (5): OGDHL, OGDH, IDH3B, IDH3A, IDH3G

Column: 1752-0509-5-165-S12.PDF-0-Unnamed_11
Caption: the TCA cycle also illustrates the problems of the majority vote strategy (Additional file **12**)  Additional file 12TCA cycle: majority vote. Adapted version of Figure 2 in the main text when retaining only the entities that at least three out of five databases agree on. Reactions occurring in the majority are highlighted. Metabolites are represented by rectangles, genes by rounded rectangles, and EC numbers by parallelograms. Color indicates how many of the five databases include a specific entity. Color of an arrow indicates the number of databases that agree upon an entire reaction, i.e., all its metabolites (except H+ which was matched separately)  Click here for file
Genes (5): OGDHL, DLD, DECR1, DLST, OGDH

Column: 1752-0509-5-165-S6.XLS-WS5_-_genes-TCA_cycle_genes_of_each_database_Matching_genes_are_aligned_and_description_from_Entrez_Gene_is_given
Caption: 30 reactions in total (Table 4 and Figure 2, see Additional files 5 and **6**)  Additional file 6TCA cycle as represented in each of the five metabolic pathway databases. Breakdown of the TCA cycle per database. WS1) Overview of all reactions, plus corresponding EC numbers and genes. WS2) Reactions of each database; matching reactions are aligned. For reactions that are not part of the TCA cycle consensus an explanation for the differences observed is given in column B (see also section 'Analysis of differences between databases' in the main text). WS3) Metabolites of each database; matching metabolites are aligned. WS4) EC numbers of each database; matching EC numbers are aligned. WS5) Genes of each database; matching genes are aligned. In WS3-WS5 metabolites, EC numbers, and genes are matched across the entire TCA cycle  Click here for file
Genes (26): IDH3G, FH, ACLY, MDH1, IDH2, ACO2, CS, OGDH, SDHD, SDHA, CLYBL, MDH1B, PDHX, IREB2, IDH1, SUCLG1, DLD, SDHC, ACO1, DLST, SUCLG2, IDH3B, MDH2, SUCLA2, IDH3A, SDHB

Column: 1752-0509-5-165-S6.XLS-WS5_-_genes-Unnamed_3
Genes (26): IDH3A, OGDH, OGDHL, IDH2, SDHD, IDH1, SUCLG1, ACLY, FH, DLD, MDH2, SUCLA2, DLST, CS, SDHA, MDH1, CLYBL, ACO1, IDH3B, IDH3G, SDHB, SUCLG2, ACO2, SDHC, PCK1, PCK2

Column: 1752-0509-5-165-S6.XLS-WS5_-_genes-Unnamed_5
Genes (20): SDHC, IDH3B, OGDHL, MDH1, SDHD, DLST, MDH2, ACO1, DLD, DHTKD1, SUCLG1, IDH3G, SDHA, IDH3A, OGDH, SDHB, CS, SUCLA2, ACO2, FH

Column: 1752-0509-5-165-S6.XLS-WS5_-_genes-Unnamed_7
Genes (30): PDHA1, SUCLG1, ACLY, OGDHL, PDHA2, FH, PC, SDHB, OGDH, IDH3B, PDHB, IDH3G, CS, PCK1, IDH1, MDH1, ACO1, ACO2, DLST, MDH2, SDHC, PCK2, SDHD, DLAT, SUCLG2, DLD, IDH2, SDHA, IDH3A, SUCLA2

Column: 1752-0509-5-165-S6.XLS-WS5_-_genes-Unnamed_9
Genes (19): SDHB, IDH3G, DLD, SUCLG1, IDH3B, SDHA, ACO2, OGDH, SUCLA2, IDH2, MDH2, SDHD, IDH3A, NNT, SUCLG2, CS, SDHC, DLST, FH
